Paper: PMC7696934
Source: Rummagene, which extracts columns of genes from supplementary tables. Genes are given as human symbols even where the study used another organism, and not in the table's order.

Column: ijms-21-08449.nxml--Gene
Caption: trypsin-1 (PRSS1) and antithrombin-III (SERPINC1) (downregulated) for blood coagulation pathway (see Table 2 and **Table 3**)  Candidate deregulated blood coagulation biomarkers in HER2-overexpressing BC patients found after the proteomic analysis of the ex vivo corona-coated AuNPs. On the bottom, a cluster of blood coagulation proteins found in the protein–protein interaction network map of the genes encoded differentially regulated proteins for the HER2-overexpressing BC patients found after the proteomic analysis of the ex vivo corona-coated AuNPsF12KLKB1F5SERPINA1PRSS1SERPINC1
Genes (6): F12, F5, KLKB1, PRSS1, SERPINA1, SERPINC1
